Gene lists read by software from the paper's tables and supplementary files (Rummagene). Names were converted to human gene symbols, whatever the organism studied; row order is not kept.

Genes (10): CD74, EIF1AX, EIF5A, IFITM3, IL32, JUN, PNRC1, PRKX, RGS1, TIGIT
Column: main.pdf-31-RPS26; mmc5.pdf-31-RPS26
Caption: Document S2. Article plus supplemental information

Genes (14): ANAPC1, CCL4, CTLA4, EPSTI1, GZMB, IFI6, IFNG, IL13, IL21, LAG3, LY6E, MX1, OAS1, TNF
Column: main.pdf-31-Unnamed_2; mmc5.pdf-31-Unnamed_2
Caption: Document S2. Article plus supplemental information

Genes (8): CYBA, IFI6, IL22, JUN, LTB, PNRC1, PRKX, RPS26
Column: main.pdf-31-CD74; mmc5.pdf-31-CD74
Caption: Document S2. Article plus supplemental information

Genes (9): CTLA4, FABP5, GZMB, IFNG, IL2, IL3, MT-ATP8, MX1, TNF
Column: main.pdf-31-Unnamed_5; mmc5.pdf-31-Unnamed_5
Caption: Document S2. Article plus supplemental information

Genes (5): BCL6, CCR6, CXCR3, GATA3, TBX21
Column: main.pdf-32-0None; mmc5.pdf-32-0None
Caption: Document S2. Article plus supplemental information

Genes (5): C2, C3, C4A, C5, C6
Column: main.pdf-33-C7; mmc5.pdf-33-C7
Caption: Document S2. Article plus supplemental information

Genes (6): C2, C3, C4A, C5, C6, C7
Column: mmc2.xlsx-Table_S4_CD4_clusters-cluster
Caption: (Figures 4C, S5A, and S5B), except for a TSCM cluster (C5: CD45RA+CCR7+) (Figure 4C; **Table S4**)  Table S4. List of differentially expressed marker genes for each CD4+ T cell cluster, related to Figure 4

Genes (35): CCL13, CCL2, CCL8, CD70, CD83, CD8A, CRTAM, CX3CL1, CXCL1, CXCL10, CXCL11, CXCL12, CXCL8, FASLG, FGF2, GZMA, GZMB, GZMH, HGF, ICOSLG, IL10, IL12RB1, IL13, IL15, IL18, IL2, IL33, IL4, IL5, IL6, IL7, KIR3DL1, KLRD1, LAG3, LAMP3
Column: mmc1.pdf-1-CD27_HC; mmc5.pdf-53-CD27_HC
Caption: = 41, and (5) chronic lymphocytic leukemia (CLL) (n = 53) (Figure 1 A; **Table S1**)  Document S1. Figures S1–S6 and Tables S1–S3

Genes (2136): A1BG, AAK1, ABCE1, ABCF2, ABHD2, ABI3, ABLIM1, ACAA2, ACACA, ACAP1, ACAP2, ACAT1, ACIN1, ACLY, ACSL3, ACSL4, ACSL5, ACTB, ACTN1, ACTN4, ACTR2, ACTR3, ADAM10, ADAM15, ADAM17, ADAM19, ADAM8, ADAR, ADAT2, ADGRE5, ADISSP, ADK, ADPGK, ADRM1, ADSL, AFF1, AFF4, AFG3L2, AGK, AGO2, AGO3, AGPAT5, AGTRAP, AHCTF1, AHCY, AHI1, AHNAK, AHR, AHSA1, AIMP1, AIMP2, AK4, AK6, AKAP13, AKAP9, AKNA, AKR1A1, ALDOA, ALDOC, ALG1, ALG2, ALG3, ALKBH7, ALOX5AP, ANAPC11, ANAPC7, ANKHD1, ANKLE2, ANKRD11, ANKRD12, ANKRD17, ANKRD44, ANP32B, ANXA1, ANXA11, ANXA2, ANXA5, AOAH, AP1G1, APBB1IP, APEX1, APH1A, API5, APLP2, APMAP, APOBEC3C, APOBEC3G, APOL1, APOL3, APOL6, APRT, AQP3, AQR, ARAP2, ARF5, ARF6, ARFGEF1, ARFGEF2, ARHGAP15, ARHGAP30, ARHGAP31, ARHGAP9, ARHGDIA, ARHGDIB, ARHGEF3, ARHGEF6, ARHGEF7, ARID1A, ARID1B, ARID5A, ARID5B, ARL2BP, ARL3, ARL4A, ARL4C, ARL5A, ARL6IP1, ARL6IP5, ARLN, ARPC1B, ARPC2, ARPC5L, ASH1L, ASXL2, ATAD1, ATAD2B, ATAD3B, ATF6, ATF7IP, ATIC, ATM, ATP1A1, ATP1B3, ATP2A2, ATP2B1, ATP2B4, ATP2C1, ATP5F1A, ATP5F1B, ATP5F1C, ATP5F1D, ATP5F1E, ATP5IF1, ATP5MC1, ATP5MC2, ATP5MC3, ATP5ME, ATP5MF, ATP5MJ, ATP5MK, ATP5PF, ATP6AP1, ATP6AP2, ATP6V0A2, ATP6V0B, ATR, ATXN1, ATXN2L, AURKAIP1, AVL9, B2M, B4GALT1, BACC1, BANF1, BATF, BAZ1A, BAZ1B, BBLN, BBX, BCAP31, BCCIP, BCL2A1, BCL2L1, BCL2L11, BCL3, BCLAF1, BCOR, BDP1, BET1L, BHLHE40, BICDL1, BID, BIN2, BIRC3, BIRC6, BLTP1, BLTP2, BNIP3, BNIP3L, BOLA2B, BOLA3, BOP1, BPGM, BPNT2, BPTF, BRAF, BRIX1, BRK1, BST2, BTAF1, BTG1, BTG2, BTG3, BTN3A3, BYSL, BZW1, BZW2, C12orf57, C12orf75, C1GALT1C1, C1QBP, C1orf21, C21orf91, C6orf62, C8orf33, C9orf78, CABIN1, CACYBP, CALCOCO2, CALM2, CALM3, CALR, CALU, CAMK2D, CAMK4, CAMTA2, CAND1, CANX, CAP1, CAPN2, CAPRIN1, CAPZA1, CARD16, CARHSP1, CARS1, CASP1, CASP4, CAST, CBL, CBLB, CBX3, CCAR1, CCDC107, CCDC124, CCDC47, CCDC69, CCDC85B, CCDC86, CCL20, CCL3, CCL4, CCL4L2, CCL5, CCNC, CCND2, CCND3, CCNG1, CCNH, CCNI, CCNL1, CCNT2, CCR1, CCR4, CCR7, CCSER2, CCT2, CCT3, CCT4, CCT5, CCT6A, CCT7, CCT8, CD109, CD151, CD164, CD2, CD226, CD247, CD27, CD274, CD28, CD320, CD37, CD3D, CD3G, CD40LG, CD44, CD46, CD47, CD48, CD5, CD52, CD53, CD55, CD6, CD63, CD69, CD7, CD70, CD74, CD82, CD83, CD8A, CD8B, CD96, CD99, CDC123, CDC37, CDC42EP3, CDC42SE1, CDC42SE2, CDC50A, CDK12, CDK13, CDK17, CDK4, CDK6, CDKN1A, CDKN1B, CDKN2AIP, CEBPB, CEBPD, CELF1, CELF2, CENPX, CEP170, CEP350, CEP57, CERS5, CFL1, CFLAR, CHCHD10, CHCHD2, CHD1, CHD2, CHD4, CHD8, CHMP4B, CHST11, CHST12, CIAO1, CIAO2B, CISD1, CISD3, CISH, CKAP5, CKLF, CKS2, CLDND1, CLEC12A, CLEC2B, CLEC2D, CLIP1, CLK1, CLSTN1, CLTC, CMC1, CMC2, CMSS1, CMTM6, CMTM7, CNBP, CNIH1, CNN2, CNST, COA4, COA6, COG5, COMMD6, COMMD7, COPG1, CORO1A, COTL1, COX17, COX4I1, COX5A, COX5B, COX6A1, COX7B, COXFA4L3, CPD, CR2, CREBBP, CRELD2, CREM, CRIP1, CRTAM, CSDE1, CSE1L, CSF2, CSNK1G1, CSNK2A1, CSRNP1, CST7, CSTB, CTLA4, CTNNB1, CTPS1, CTSB, CTSC, CTSD, CTSH, CTSS, CTSW, CTU2, CUL3, CUL4A, CXCR3, CXCR4, CXCR6, CYBA, CYC1, CYCS, CYFIP2, CYLD, CYP20A1, CYP51A1, CYRIB, CYSTM1, CYTH1, CYTIP, DAZAP2, DBN1, DCAF13, DCTPP1, DCUN1D5, DCXR, DDAH2, DDB1, DDHD1, DDIT4, DDOST, DDT, DDX1, DDX10, DDX17, DDX21, DDX24, DDX39A, DDX39B, DDX3X, DDX3Y, DDX5, DDX51, DDX56, DDX6, DDX60, DDX60L, DEGS1, DEK, DELE1, DENND1B, DENND4A, DERL1, DGKE, DHCR24, DHRS7, DHX15, DHX33, DHX36, DHX9, DIAPH1, DICER1, DIDO1, DIMT1, DIP2A, DIS3, DKC1, DLX2, DMTF1, DNAJA1, DNAJB1, DNAJB11, DNAJB14, DNAJB9, DNAJC1, DNAJC10, DNAJC11, DNAJC2, DNAJC3, DNM1L, DNMT1, DNMT3A, DNPH1, DOCK10, DOCK8, DPAGT1, DPH2, DPP4, DPP7, DTX3L, DUS3L, DUSP1, DUSP16, DUSP4, DYM, DYNC1H1, DYNLL1, DYNLT3, EBNA1BP2, ECE1, EDEM3, EDF1, EEA1, EED, EEF1A1, EEF1AKMT4, EEF1B2, EEF1D, EEF1E1, EEF1G, EEF2, EEF2K, EFHD2, EFR3A, EHMT1, EID1, EIF1, EIF1AX, EIF2AK2, EIF2B3, EIF2S1, EIF3A, EIF3B, EIF3E, EIF3F, EIF3I, EIF3J, EIF3M, EIF4A1, EIF4A2, EIF4A3, EIF4B, EIF4G1, EIF4G2, EIF4G3, EIF5, EIF5A, EIF5B, EIF6, ELAC2, ELF1, ELOC, ELOVL5, ELP1, ELP2, EMB, EMC1, EMG1, EML4, EMP3, ENDOD1, ENO1, ENO2, ENPP4, EOMES, EP300, EP400, EPB41, EPC1, EPRS1, EPSTI1, ERAP1, ERAP2, ERC2, ERH, ERN1, ERO1B, ERP29, ERP44, ESF1, ESYT1, ETF1, ETFB, ETNK1, ETV6, ETV7, EVI2B, EVL, EWSR1, EXOC4, EXOSC5, EXOSC7, EZR, F5, FABP5, FAF2, FAM13B, FAM162A, FAM174C, FAM177A1, FAR1, FARSA, FARSB, FAS, FASLG, FASTKD2, FAU, FBL, FBXO6, FCGR3A, FEM1B, FEZ1, FGD3, FGFR1OP2, FKBP11, FKBP1A, FKBP4, FKBP8, FLII, FLNA, FLOT1, FLT3LG, FNBP1, FNBP4, FNDC3B, FOS, FOSL2, FOXJ3, FOXN3, FOXO1, FOXP1, FRYL, FTH1, FTL, FUBP1, FURIN, FUS, FUT8, FXN, FXYD5, FYB1, FYCO1, FYN, FYRD1, G3BP1, G3BP2, GABARAP, GABARAPL1, GADD45A, GADD45B, GADD45GIP1, GAK, GANAB, GAPDH, GAR1, GART, GBF1, GBP1, GBP2, GBP4, GBP5, GCC2, GCN1, GCNT1, GDI2, GEMIN4, GFM1, GFPT1, GFUS, GGCT, GIGYF2, GIMAP1, GIMAP4, GIMAP5, GIMAP6, GIMAP7, GK, GLB1, GLG1, GLIPR1, GLIPR2, GLRX3, GLRX5, GLS, GLUL, GLYR1, GMEB1, GMFG, GMPPB, GNA15, GNAS, GNG2, GNG4, GNL2, GNL3, GNL3L, GNLY, GNPTAB, GOLGA3, GOLGA4, GOLGA7, GOLIM4, GOSR1, GPATCH4, GPATCH8, GPBP1, GPI, GPR108, GPR171, GPR174, GPR183, GPR65, GPSM3, GPX4, GRAMD1B, GRPEL1, GRWD1, GSDMD, GSPT1, GTF2A1, GTF2I, GTF3A, GTF3C1, GTF3C6, GTPBP4, GUK1, GYG1, GYPC, GZMA, GZMB, GZMH, GZMK, GZMM, H1-10, H1-2, H1-3, H1-4, H2AC20, H4C3, HACD2, HACD3, HAPLN3, HAVCR2, HBP1, HCLS1, HCST, HDAC2, HDAC8, HDLBP, HEATR1, HECTD1, HELZ2, HERC5, HERC6, HERPUD1, HERPUD2, HIF1A, HILPDA, HINT1, HIPK3, HIVEP1, HLA-A, HLA-B, HLA-C, HLA-DPA1, HLA-DPB1, HLA-DQA2, HLA-DRB1, HLA-DRB5, HLA-E, HLA-F, HM13, HMGA1, HMGB2, HMGCR, HMGCS1, HMGN2, HMGXB3, HNRNPA0, HNRNPA2B1, HNRNPAB, HNRNPC, HNRNPD, HNRNPDL, HNRNPH2, HNRNPR, HNRNPU, HNRNPUL1, HOPX, HPRT1, HSBP1, HSD17B10, HSD17B11, HSD17B12, HSP90AA1, HSP90AB1, HSP90B1, HSPA13, HSPA1A, HSPA4, HSPA5, HSPA8, HSPA9, HSPBP1, HSPD1, HSPE1, HSPH1, HTT, HUWE1, HYOU1, IARS1, IBTK, ICAM1, ICAM3, ICOS, ID2, IDH2, IDH3A, IDI1, IDS, IER2, IER3, IFI16, IFI35, IFI44, IFI44L, IFI6, IFIH1, IFIT1, IFIT3, IFIT5, IFITM1, IFITM2, IFNG, IFNGR1, IFRD2, IGF2R, IGFLR1, IKBKB, IKZF1, IKZF2, IKZF3, IL10RA, IL12RB2, IL16, IL18R1, IL18RAP, IL21R, IL23A, IL27RA, IL2RA, IL2RB, IL2RG, IL32, IL4I1, IL7R, ILF2, ILF3, IMMT, IMP4, IMPDH2, INPP5D, INSIG1, IPO5, IPO7, IPO9, IQCB1, IQGAP1, IRF1, IRF2, IRF3, IRF4, IRF7, IRF8, IRF9, ISCU, ISG15, ISG20, ISOC2, ITCH, ITGA4, ITGAL, ITGB1, ITGB2, ITGB7, ITK, ITM2A, ITM2B, ITM2C, IVNS1ABP, JAK1, JAK2, JAK3, JAML, JARID2, JOSD1, JPT1, JTB, JUN, JUNB, KAT6A, KAT6B, KAT7, KCNA3, KCNN4, KDM5A, KDM6A, KDM6B, KDSR, KIDINS220, KIF20B, KIF2A, KIF3B, KIF5B, KIR2DL3, KLC1, KLF6, KLHL24, KLRB1, KLRC2, KLRC4, KLRD1, KLRG1, KLRK1, KMT2A, KMT2C, KMT2E, KPNA2, KPNB1, KTN1, LAG3, LAIR2, LAMP1, LAMP2, LAPTM4A, LAPTM5, LARP1, LARP4, LARP4B, LARS1, LASP1, LAT, LATS1, LBH, LBR, LCP1, LCP2, LDHA, LDHB, LDLR, LEPROTL1, LETM1, LGALS1, LGALS3, LGALS8, LIMA1, LIMD2, LMAN1, LMBR1, LMBRD1, LMNA, LNPEP, LNPK, LONP2, LPCAT1, LPCAT3, LPGAT1, LPP, LPXN, LRBA, LRPAP1, LRPPRC, LRRC58, LRRC59, LRRFIP1, LRRFIP2, LSM2, LSM5, LSM6, LSM7, LSP1, LTA, LTB, LTV1, LUC7L2, LUZP1, LY6E, LY75, LYAR, LYPLA1, LYSMD2, LYST, M6PR, MACF1, MAFF, MAGED2, MAGOH, MAGT1, MAML2, MANF, MAP1LC3B, MAP2K3, MAP3K2, MAP3K8, MAP4, MAPKAPK3, MAT2A, MAT2B, MBNL1, MBP, MBTPS1, MCL1, MCM3AP, MCOLN2, MCTP2, MCUB, MDFIC, MDH2, MDM2, MDM4, MDN1, ME2, MED1, MED13, MED17, MED23, METAP2, METTL1, MGA, MGAT1, MGAT2, MGAT4A, MGAT5, MGST3, MIA3, MICAL2, MICOS10, MICOS13, MIF, MKRN1, MLEC, MMD, MON2, MORC3, MPDU1, MPHOSPH10, MPHOSPH6, MPHOSPH8, MRFAP1, MRPL11, MRPL12, MRPL15, MRPL17, MRPL20, MRPL21, MRPL24, MRPL27, MRPL3, MRPL33, MRPL36, MRPL4, MRPL41, MRPL47, MRPL52, MRPS12, MRPS15, MRPS17, MRPS18C, MRPS23, MRPS24, MRPS26, MRPS27, MRPS34, MRPS35, MRPS7, MRTO4, MSH2, MSL3, MSMO1, MSN, MT-ATP6, MT-ATP8, MT-CO1, MT-CO2, MT-CO3, MT-CYB, MT-ND1, MT-ND2, MT-ND3, MT-ND4, MT-ND4L, MT-ND5, MT-ND6, MT2A, MTDH, MTFP1, MTG1, MTHFD2, MTLN, MTR, MTREX, MX1, MX2, MYBBP1A, MYBL1, MYC, MYCBP2, MYDGF, MYH9, MYL12A, MYL12B, MYL6, MYO1G, MYO5A, MZT2B, N4BP2L2, NAA15, NAA20, NAA25, NACA, NAMPT, NAP1L4, NASP, NAT10, NAT9, NBDY, NBN, NCKAP1L, NCOA3, NCOR1, NCOR2, NCR3, NCSTN, NDC1, NDFIP1, NDFIP2, NDRG1, NDUFA11, NDUFA7, NDUFAB1, NDUFAF2, NDUFAF3, NDUFAF4, NDUFAF8, NDUFB2, NDUFB6, NDUFB7, NDUFB8, NDUFB9, NDUFS3, NDUFS5, NDUFS6, NECAP2, NEDD9, NEK7, NELL2, NENF, NF1, NF2, NFAT5, NFATC2IP, NFATC3, NFE2L3, NFKB1, NFKB2, NFKBIA, NFKBIZ, NFX1, NHP2, NIBAN1, NIFK, NIN, NINJ1, NIP7, NIPBL, NKG7, NKTR, NLRC5, NME1, NME2, NMI, NMRK1, NOB1, NOC2L, NOL11, NOL7, NOL8, NOL9, NOLC1, NOMO2, NONO, NOP14, NOP16, NOP2, NOP53, NOP56, NOP58, NOSIP, NPC2, NPEPPS, NPM1, NPM3, NPTN, NR3C1, NR4A1, NR4A3, NSD1, NSF, NSMAF, NSMCE1, NSMCE3, NSUN2, NTRK1, NUB1, NUCB1, NUCB2, NUCLEOLIN, NUDC, NUDCD1, NUDT21, NUFIP2, NUP107, NUP153, NUP155, NUP160, NUP214, NUP98, NUS1, NUTF2, NXT1, OAS1, OAS2, OAS3, OASL, OCIAD1, ODC1, ODF2L, OFD1, OGA, OGT, OPTN, ORC2, OS9, OSBPL3, OSTF1, OSTM1, OTUD4, OXNAD1, P2RX5, P2RY10, P2RY8, P4HA1, P4HB, PA2G4, PABPC1, PAG1, PAICS, PAIP2, PAK1IP1, PAK2, PAM, PAM16, PARK7, PARP11, PARP12, PARP14, PARP8, PARP9, PAXX, PBX4, PBXIP1, PCBP2, PCED1B, PCF11, PCGF5, PCM1, PCNX4, PCSK7, PDCD11, PDCD2, PDCD4, PDCD5, PDCD6IP, PDE12, PDE4B, PDE4D, PDIA3, PDIA4, PDIA6, PDS5B, PEAK1, PEBP1, PEMT, PES1, PFDN2, PFDN4, PFDN5, PFDN6, PFKFB3, PFKL, PFN1, PGAM1, PGK1, PGRMC1, PHACTR2, PHB1, PHB2, PHC3, PHF1, PHF11, PHF3, PHLDA1, PHRF1, PHTF2, PIAS1, PICALM, PIK3AP1, PIK3C3, PIK3R1, PIM1, PIM2, PIM3, PIP5K1A, PITPNC1, PKIA, PKM, PLAAT3, PLAAT4, PLAC8, PLAGL2, PLEC, PLEK, PLEKHB2, PLP2, PLSCR1, PMAIP1, PMF1, PML, PMM2, PMVK, PNKP, PNN, PNO1, PNP, PNPLA2, PNPT1, PNRC1, POC1B, POGZ, POLD2, POLD4, POLR1A, POLR1B, POLR1C, POLR2B, POLR2F, POLR2H, POLR2I, POLR2J3, POLR2K, POLR2L, POLR3H, POLR3K, POMP, PPA1, PPAN, PPAT, PPDPF, PPIA, PPIB, PPIL1, PPM1G, PPM1K, PPP1R10, PPP1R11, PPP1R14B, PPP1R15B, PPP1R18, PPP2R5C, PPP3CC, PPP4R3A, PPP6R2, PPP6R3, PPTC7, PRDM1, PRDM2, PRDX1, PRDX3, PRDX4, PRELID1, PRELID3B, PREP, PRF1, PRKACB, PRKCA, PRKCH, PRKCSH, PRKDC, PRMT1, PRMT2, PRMT3, PRMT5, PRNP, PRPF19, PRPF40A, PRPF8, PRR14L, PRRC2B, PRRC2C, PSAP, PSAT1, PSIP1, PSMA1, PSMA2, PSMA3, PSMA5, PSMA6, PSMA7, PSMB1, PSMB10, PSMB2, PSMB3, PSMB5, PSMB6, PSMB7, PSMB9, PSMC3, PSMC5, PSMD1, PSMD11, PSMD7, PSME1, PSME2, PSMG1, PTBP3, PTCD3, PTGER2, PTMA, PTMS, PTPN11, PTPN4, PTPN7, PTPRC, PTPRCAP, PUF60, PUM2, PUM3, PUS7, PWP1, PYCR1, PYHIN1, PYURF, QSOX1, QTRT1, RAB10, RAB11FIP1, RAB24, RAB27A, RAB5IF, RAB9A, RABGAP1L, RABGGTB, RAC2, RAD23A, RAD50, RALGAPA1, RAN, RANBP1, RANBP2, RAPGEF6, RASAL3, RASSF7, RBBP7, RBM17, RBM25, RBM28, RBM3, RBM39, RBM6, RBM8A, RBMS1, RBPJ, RC3H1, RCAN2, REEP5, REL, RESF1, REV3L, RFTN1, RGCC, RGS1, RGS10, RGS16, RGS2, RHOC, RHOG, RHOT2, RIF1, RIGI, RIN3, RIOK1, RIPK1, RIPOR2, RNF114, RNF125, RNF149, RNF187, RNF19A, RNF213, RNGTT, RNPS1, RORA, RPF2, RPIA, RPL10, RPL11, RPL12, RPL13, RPL13A, RPL14, RPL17, RPL18, RPL18A, RPL19, RPL21, RPL22, RPL22L1, RPL23, RPL26, RPL27, RPL27A, RPL28, RPL3, RPL30, RPL32, RPL34, RPL35, RPL35A, RPL36, RPL37, RPL37A, RPL38, RPL39, RPL39L, RPL4, RPL41, RPL5, RPL7, RPL7A, RPL7L1, RPL8, RPL9, RPLP0, RPLP1, RPLP2, RPN1, RPN2, RPS10, RPS12, RPS13, RPS14, RPS15, RPS15A, RPS16, RPS17, RPS18, RPS19, RPS19BP1, RPS2, RPS20, RPS21, RPS23, RPS25, RPS26, RPS27, RPS27A, RPS28, RPS29, RPS3, RPS3A, RPS4X, RPS4Y1, RPS5, RPS6, RPS6KA5, RPS8, RRN3, RRP1, RRP12, RRP15, RRP1B, RRP7A, RRP9, RRS1, RSAD2, RSL1D1, RSRP1, RTN3, RUNX1, RUVBL1, RUVBL2, RWDD4, S100A10, S100A11, S100A4, S100A6, S1PR1, S1PR4, SACM1L, SACS, SAFB2, SAMD3, SAMD9, SAMD9L, SAMHD1, SARAF, SASH3, SAT1, SATB1, SBNO1, SC5D, SCAF11, SCAF4, SCAF8, SCAMP1, SCAMP2, SCFD2, SCOC, SCP2, SCYL2, SDC4, SDF2L1, SDF4, SDHB, SDR39U1, SEC11C, SEC23B, SEC24B, SEC24D, SEC61A1, SEC61B, SEC61G, SEC63, SEL1L, SELENOF, SELENOH, SELENOI, SELENOK, SELENOM, SELENOS, SELENOT, SELENOW, SELL, SELPLG, SEM1, SEMA4D, SENP6, SEPTIN1, SEPTIN6, SEPTIN7, SERBP1, SERF2, SERINC1, SERP1, SERPINB1, SERPINB6, SERPINB9, SERPINE2, SERTAD1, SET, SETD2, SETX, SF1, SF3B1, SF3B3, SF3B5, SF3B6, SFPQ, SFXN4, SH2D1A, SH3BGRL3, SH3KBP1, SHFL, SHISA5, SHPRH, SIAH2, SIGMAR1, SIPA1L1, SIT1, SKAP1, SKAP2, SKIL, SLA, SLA2, SLAMF1, SLAMF7, SLC16A1, SLC16A3, SLC16A7, SLC1A5, SLC20A1, SLC25A3, SLC25A33, SLC25A39, SLC25A5, SLC27A2, SLC29A1, SLC2A3, SLC30A5, SLC30A7, SLC35B1, SLC35F5, SLC38A1, SLC38A11, SLC38A2, SLC38A5, SLC39A14, SLC39A6, SLC39A7, SLC39A8, SLC3A2, SLC43A3, SLC4A10, SLC4A7, SLC5A3, SLC7A1, SLC7A5, SLC7A6, SLFN11, SLFN5, SLIRP, SMAP2, SMARCA5, SMC1A, SMCHD1, SMG1, SMS, SNIP1, SNRNP200, SNRNP70, SNRPA, SNRPA1, SNRPB, SNRPB2, SNRPC, SNRPD1, SNRPE, SNRPF, SNRPG, SNU13, SNX13, SNX14, SNX20, SNX9, SOAT1, SOCS1, SOCS2, SOCS3, SOD1, SOD2, SON, SP100, SP110, SPAG9, SPAST, SPCS2, SPCS3, SPEN, SPG7, SPIDR, SPN, SPOCK2, SPPL2A, SPRY1, SPRYD3, SPTAN1, SPTLC1, SPTLC2, SPTY2D1, SQLE, SQOR, SQSTM1, SRCAP, SREBF2, SRGN, SRM, SRPRA, SRPRB, SRRM2, SRRT, SRSF10, SRSF11, SRSF2, SRSF3, SRSF5, SRSF7, SRSF9, SSB, SSBP1, SSPN, SSR1, SSR3, ST6GAL1, ST8SIA4, STAT1, STAT2, STAT3, STAT4, STAT6, STIMATE, STING1, STIP1, STK17A, STK17B, STK4, STMN1, STOM, STOML2, STRAP, STT3A, STT3B, SUMF2, SUN2, SUPT16H, SUPV3L1, SURF4, SVIP, SYF2, SYNCRIP, SYNE2, SYNJ2, SYNRG, SYPL1, SYS1, SYT11, SYTL2, SYTL3, TAB2, TADA3, TAF1B, TANK, TAOK1, TAOK3, TAP1, TAP2, TAPBP, TAPBPL, TARS1, TASOR2, TAX1BP1, TBC1D1, TBC1D4, TBCA, TBK1, TBX21, TC2N, TCAF2, TCERG1, TCF12, TCOF1, TCP1, TCTN3, TDG, TECR, TENT5C, TES, TFAM, TFRC, TGFBR2, TGFBR3, TGOLN2, THADA, THOC2, THRAP3, TIAL1, TIFA, TIGIT, TIMCC, TIMM10, TIMM13, TIMM17A, TIMM23, TIMM50, TIMM8B, TIMM9, TIMMDC1, TIMP1, TKT, TLE5, TLR1, TM7SF3, TM9SF2, TM9SF4, TMA16, TMBIM6, TMC8, TMCO1, TMED10, TMED2, TMED4, TMED5, TMED7, TMED9, TMEM131, TMEM131L, TMEM140, TMEM147, TMEM165, TMEM167A, TMEM168, TMEM185B, TMEM208, TMEM209, TMEM273, TMEM33, TMEM43, TMEM50A, TMEM59, TMEM87A, TMSB10, TMSB4X, TMX1, TMX2, TMX3, TNF, TNFAIP3, TNFAIP8, TNFRSF18, TNFRSF1B, TNFRSF25, TNFRSF4, TNFRSF9, TNFSF10, TNFSF14, TNIK, TNIP1, TNKS2, TNPO1, TNPO3, TNRC6A, TNRC6B, TOMM20, TOMM22, TOMM40, TOMM5, TOMM6, TOMM7, TOR1AIP1, TOR1AIP2, TOX, TP53BP1, TP53BP2, TPD52, TPI1, TPM4, TPP1, TPR, TPST2, TPT1, TRADD, TRAF1, TRAF3IP3, TRAF4, TRAFD1, TRAM1, TRAP1, TRIM22, TRIM25, TRIP12, TRMT1, TRMT11, TRMT112, TRNT1, TRPM7, TRPV2, TRRAP, TSC22D3, TSLIG3A, TSPAN14, TSPYL2, TSR1, TSTD1, TTC17, TTC27, TTC39C, TTF2, TUBA1A, TUBA1B, TUBA1C, TUBB, TUBB1, TUBB4B, TUFM, TUT7, TWF2, TXLNA, TXN, TXNDC12, TXNDC15, TXNDC17, TXNIP, TXNL4A, TYROBP, TYW1, UBA52, UBALD2, UBAP2L, UBC, UBE2B, UBE2L6, UBE2N, UBE2S, UBE3A, UBE4A, UBQLN1, UBR2, UBR4, UBR5, UBXN1, UBXN4, UCHL3, UCK2, UCP2, UFM1, UGGT1, UGP2, UNC119, UPF2, UPP1, UQCC2, UQCC6, UQCRB, UQCRC1, UQCRQ, URB1, URB2, USF3, USO1, USP14, USP15, USP28, USP34, USP36, USP47, UTP11, UTP18, UTP20, UTP4, UTRN, UTY, VAMP2, VAMP5, VAMP8, VCL, VCP, VDAC2, VIM, VIRMA, VMP1, VPS13A, VPS13B, VPS13C, VPS37B, VPS53, VSIR, VTI1A, VWA8, WARS1, WASHC2A, WASHC4, WDR12, WDR18, WDR3, WDR31, WDR36, WDR43, WDR44, WDR46, WDR54, WDR74, WDR75, WDR77, WIPF1, WNK1, WRN, WSB1, XAF1, XBP1, XCL1, XCL2, XPO1, XPO4, XPO5, XPOT, XPR1, XRCC5, XRN1, YARS1, YBX1, YBX3, YIF1A, YIPF4, YIPF5, YME1L1, YPEL3, YPEL5, YRDC, YTHDC1, YWHAE, YWHAG, YWHAQ, YWHAZ, ZBED2, ZBTB1, ZBTB11, ZBTB16, ZBTB32, ZBTB38, ZC3H12A, ZC3H13, ZC3H15, ZC3H7B, ZDHHC5, ZFP36, ZFP36L2, ZFR, ZMPSTE24, ZMYM2, ZNF207, ZNF24, ZNF267, ZNF280D, ZNF281, ZNF292, ZNF331, ZNF37A, ZNF593, ZNF638, ZNF706, ZNF800, ZNFX1, ZNHIT1, ZNRD2, ZPR1, ZYX
Column: mmc3.xlsx-Table_S5_CD8_clusters-Unnamed_0
Caption: (C8–C13) were identified using Louvain clustering visualized by UMAP dimensionality reduction (Figure 5 A; **Table S5**)  Table S5. List of differentially expressed marker genes for each CD8+ T cell cluster, related to Figure 5

Paper: PMC9293955 (part 1 of 2)
